Gene lists read by software from the paper's tables and supplementary files (Rummagene). Names were converted to human gene symbols, whatever the organism studied; row order is not kept.

Genes (16): AGA CAT CGA GAA GCA GCG GGCT GLS GLYAT GUCY2C MPG SERPINA1 TAT TGM2 TSHZ1 UGT8
Column: 12863_2022_Article_1089.pdf-2-Codons_1

Genes (42): AAAS ABCB7 ABCD3 ACOX1 ACVR1B AFF4 AGPS AKAP9 ALG8 APC APOA5 APOC2 ATM B2M BMPR1A BRCA1 BRCA2 CASR CDKN2A CHST7 COPA COXFA4 CTNNB1 DLG1 ELAC2 FECH FUS GCLC GSTO1 HNRNPA1 ILK INTS3 LARS2 LDHA MGP MLH1 NPC2 PABPC1 PGK1 RPS27A ZFR ZXDA
Column: 12863_2022_Article_1089.pdf-8-GENE

Genes (42): ABCF1 ACAD9 AK2 AKAP8 ALAD ARAF BCAP31 CCND2 CCR9 CD63 CFTR CIC CLU CPA1 CTRC CTTN DAG1 DDB1 EPCAM FIBP FTSJ1 GALNS GPIHBP1 HAGH HDAC1 HSPB1 JAGN1 KAT5 MEN1 MLH1 MSH2 MSH6 NCOR2 PKD1 POLR1C PYCR2 RPL11 SERPINA3 SIL1 TAB1 VIM YY1
Column: 12863_2022_Article_1089.pdf-8-GENE_1

Genes (40): ACBD3 ACOT9 ACTB ACTG1 ADIPOR1 AHCY AIP AKT1 ALDOA BSG BTG2 CD151 CD81 CDK13 CHST12 COMT CSTB CTSD DDX17 FLNA INF2 IRAK1 JUP PALB2 PMS2 PRSS1 PTOV1 PURA RPL19 RUFY1 SCYL1 SMAD4 SPINK1 STK11 STUB1 TP53 TXLNG UBC UBTF VHL
Column: 12863_2022_Article_1089.pdf-8-GENE_2

Genes (25): APC APOA5 APOC2 ATM BMPR1A BRCA2 CASR CDKN2A CFTR CPA1 CTRC EPCAM GPIHBP1 MEN1 MLH1 MSH2 MSH6 PALB2 PMS2 PRSS1 SMAD4 SPINK1 STK11 TP53 VHL
Column: 12863_2022_1089_MOESM1_ESM.xlsx-Sheet1-GENE
Caption: of 26 gene sequences available for commercial diagnosis for pancreatitis, offered by LifeLabs Genetics, **1**  Additional file 1:

Paper: PMC9700901
